Source: Rummagene, which extracts columns of genes from supplementary tables. Genes are given as human symbols even where the study used another organism, and not in the table's order.

Genes (297): ABCA12, ABCD4, ABCF3, ABL2, ACADVL, ACO2, ACVR1B, ADAMTS18, ADAMTS3, AKAP1, AKT3, ALCAM, ALOX12, ALPL, ANAPC1, ANGEL1, APOB, APOBEC4, AREL1, ARHGAP10, ARHGAP12, ARHGAP20, ARMC6, ATG5, ATP10A, ATP10D, ATP13A1, ATP13A5, ATXN10, B2M, BCL2L14, BLTP2, BMP2K, BRD8, C1GALT1C1L, C1orf159, C3, C4orf50, CABIN1, CAPN9, CARD10, CASP1, CC2D2B, CCDC15, CCDC88B, CCNA1, CD248, CD83, CDC20, CENPH, CEP135, CEP162, CEP89, CFAP157, CFAP54, CHD2, CHRNG, CHSY3, CKAP5, CLEC16A, CLNK, CLSPN, CLTCL1, CNKSR1, CNOT9, CNTN3, COL4A1, COX15, CPAMD8, CPSF7, CTCF, CTNNA1, CTNNA2, CTSL, DCTN1, DDX47, DENND6B, DGCR8, DIDO1, DISC1, DLG2, DLL1, DMXL1, DMXL2, DNAH5, DNAH8, DNAI3, DNAJC3, DOCK8, DTNB, DYNC2H1, EIF4ENIF1, EML6, EPX, ERVV-2, FAM162B, FAM234B, FAT3, FBXL13, FBXL7, FOXR1, FREM3, FYRD1, GABRB2, GALK2, GANAB, GLB1, GLP2R, GPR6, GRB10, GTPBP2, GUCA1B, GUCY1A2, GXYLT2, HAAO, HAPSTR1, HDAC1, HECTD4, HMCN1, IFRD2, IFT38, IGDCC4, IGF2BP2, IGSF10, IL31RA, IPO8, ISLR2, ITGAX, ITIH3, ITPR2, JAG1, JAM3, JARID2, KATNAL2, KCNH8, KCNK10, KCNQ3, KCTD3, KDM3B, KIAA0319, KLC4, KLHDC9, KLHL7, KMT2C, LAMA1, LAMA2, LAMB2, LAMC2, LARP4B, LARS1, LPIN1, LPO, LPP, LRRC74B, MAGI2, MAPK10, MCOLN1, MEIOB, METTL2B, MGA, MMP24, MROH2B, MRPL28, MRRF, MST1R, MUC16, MYH15, MYLIP, MYO15A, MYO1B, MYO1H, MYO3B, NAALADL2, NEK8, NFAM1, NHERF4, NIBAN2, NIPAL1, NLRC3, NLRP7, NMRK1, NR4A3, NRXN3, NSD3, NUP98, OPA1, OSBPL6, OSMR, PABPC4, PAFAH1B1, PAK1, PATL2, PBX1, PCDH1, PCDHGB3, PCSK5, PDE11A, PDK1, PDSS1, PEX11A, PHF21B, PI4K2B, PLA2G4C, PLA2G4F, PLEKHO1, PLPP3, PNO1, POLR1A, POLR2A, PPFIBP1, PPME1, PPP1R9A, PPP4R3B, PRDM7, PRKCA, PSMD11, PSMD2, PTPN21, PXDN, QDPR, RAD54L, RBBP4, RBM19, RECK, RELN, RESF1, RFX5, RFX6, RNASEH2A, RNF150, RNF43, ROBO1, ROCK1, RRBP1, RUSF1, RYR2, RYR3, SEC24B, SEMA4F, SERINC1, SETD2, SIRT4, SLAMF1, SLC11A1, SLC16A12, SLC23A1, SLC25A12, SLC37A1, SLC4A3, SLC6A6, SLC71A1, SNX29, SON, SORBS2, SPARC, SPARCL1, SRBD1, SRRM4, ST8SIA3, STAB1, STAC3, STIL, SVIL, SYNE1, SYNJ2, TAS2R30, TBC1D32, TCF20, TEX29, THNSL1, TIMM22, TMC5, TMCO6, TMEM131L, TMEM217, TOGARAM1, TOP1, TPT1, TRAK1, TRAM1, TRANK1, TRMT44, TTLL4, TTN, UBAP2, UBR2, UNC13B, USP28, VAMP1, VPS26C, VRK3, VWA3A, VWA5B1, WIF1, XRN1, ZBTB44, ZKSCAN3
Column: Table3.XLSX-Sheet1-Unnamed_4

Genes (124): ABL1, AKT2, ALK, APC, AR, ARID1A, ATR, ATRX, BARD1, BCL6, BLM, BMPR1A, BRAF, BRCA1, BRCA2, BTK, BUB1B, CARD11, CCND1, CCND3, CCNE1, CD79B, CDK12, CEP57, CFH, CREBBP, CSF1R, CTNNB1, DDR2, DIS3L2, DNMT3A, EGFR, EP300, EPCAM, ERBB2, ERBB3, ERCC1, ERCC2, ERCC4, ERCC5, ETS1, EXT1, FANCA, FANCD2, FANCI, FANCM, FBXW7, FGF10, FGF2, FGF3, FGF6, FGFR1, FGFR3, FLI1, FLT1, FLT3, GATA3, GEN1, GNA11, GNAS, HNF1A, HRAS, JAK1, JAK2, KDR, KIT, KRAS, LDLR, MAGI1, MAP2K1, MAP2K2, MAX, MDM4, MED12, MET, MLH1, MMAB, MSH3, MSH6, MTOR, NBN, NF1, NFE2L2, NOTCH1, NOTCH2, NOTCH3, NRAS, NRG1, NTRK1, NTRK3, PDGFRA, PDGFRB, PIK3CA, PIK3CG, PIK3R1, PMS2, PPARG, PRKAR1A, PROC, PTCH1, PTPN11, RAD54L, RAF1, RB1, RBM45, RECQL4, RET, ROS1, SF3B1, SF3B2, SLTM, SLX4, SMO, SMOX, TERT, TET2, TP53, TP53BP1, TSC1, TSC2, WRN, XPA, XPC, ZNF395
Column: Table5.XLSX-Sheet1-Unnamed_4

Paper: PMC11137314
